Source: Rummagene, which extracts columns of genes from supplementary tables. Genes are given as human symbols even where the study used another organism, and not in the table's order.

Genes (159): ABCA8 ACSS3 ADAM33 ADAMTS2 ADAMTS4 ADAMTSL1 ADGRD1 AGTR1 AMPH ANGPT1 ANK2 ARHGAP20 BDKRB1 BHMT2 BICC1 BNC2 C1QTNF1 C3 CA12 CALD1 CCN5 CD248 CDH11 CEMIP CFI CLEC3B CLIC5 CLSTN2 CMKLR2 COL14A1 COL1A1 COL1A2 COL4A1 COL4A2 COL8A1 CXCL12 CYGB CYP4X1 DES DLX4 EBF1 EBF2 EBF3 ELN EPDR1 F3 FAM107A FAP FBLN2 FGF10 FGF7 FHL2 FLRT2 FMO2 FRMD6 FSTL1 FZD4 GABRE GDF15 GGT5 GYG2 HAS1 HSPB6 IGF1 IGFBP4 INHBB IRX3 ITGA7 ITGBL1 JCAD KCNK2 KIRREL1 LAMA2 LAMA4 LAMB1 LAMC1 LDB2 LOXL1 MAOA MECOM MEOX1 MEOX2 MEST MFAP4 MGST1 MID1 MME MMP2 MSX1 MT1A MT1M MYO1B NBL1 NFATC4 NID1 NOX4 NPR3 OLFML3 PALM PAMR1 PARD3B PCK1 PCSK1 PDE1A PDGFRA PDZRN3 PENK PKDCC PLIN1 PLPP1 PLPP3 PNMA2 PODN POSTN PPL PPP1R1A PTGES PTGFR PTPRG RAMP2 RARRES1 RASL10B RBMS3 RCAN1 RSPO3 S1PR3 SCARA5 SDK1 SEMA3C SEMA5A SFRP1 SGCA SH3BGRL2 SHISAL1 SLC2A12 SLIT2 SLIT3 SLN SPARCL1 SPOCK1 SRPX STMN2 SVEP1 TBX3 TCIM THBS2 THY1 TMEM100 TMEM196 TNFAIP6 TNFRSF19 TNFSF15 TSHZ2 TSKU TSPAN7 VCAN VEGFC VGLL3 XG
Column: ACR2-3-359-s006.xlsx-S4F_-_FLS_markers-Unnamed_21
Caption: 5117 (44%) were likely housekeeping genes (less than twofold differences in expression) (Supplementary Table **4A**)  Table S4  Click here for additional data file

Paper: PMC8207692 (part 3 of 3)
